Paper: PMC12308252
Source: Rummagene, which extracts columns of genes from supplementary tables. Genes are given as human symbols even where the study used another organism, and not in the table's order.

Column: OncolRes-33-62951.nxml-Table_1-Gene_symbol
Genes (6): CSNK2B, MDC1, MNDA, MSH6, SDHA, SRSF2
